Source: Rummagene, which extracts columns of genes from supplementary tables. Genes are given as human symbols even where the study used another organism, and not in the table's order.

Genes (10): AMBP, CHAC1, CRYBG2, DEPTOR, FUT1, INHBE, JCHAIN, NEURL1B, NRBP2, OASL
Column: oncotarget-08-95554.nxml--mRNA
Caption: Integration of RNA-seq data is available that 65 differentially expressed lncRNAs from **3**  The five statistically significantly up- and down-regulated mRNAsAMBPNRBP2OASLNEURL1BAIM1LFUT1IGJDEPTORCHAC1INHBE

Paper: PMC5707042
